Paper: PMC13784402 (part 1 of 2)
Gene lists read by software from the paper's tables and supplementary files (Rummagene). Names were converted to human gene symbols, whatever the organism studied; row order is not kept.

Column: joces-139-264838-TableS3.xlsx-Normalized_to_H2B-Unnamed_2
Genes (1428): MAX, SCML2, NDUFA12, SRPRB, NDC1, TMEM237, PIP, MIS12, LIMS1, NUP107, DAXX, NDUFS7, ZNF593, S100A7, PNKP, GRSF1, CIRBP, TUBA4A, UBTF, ERLIN1, RRAS2, SARNP, MRFAP1, NSD3, RPL36, SCRIB, ZCCHC8, TPRN, BCORL1, PALS1, LEMD2, CDC20, VPS72, RBM42, PAXBP1, G3BP2, CACYBP, TRIM28, PCNA, ATRX, SF3B6, CDCA2, PRDX1, SLC25A3, PRPF6, PDS5B, SAMM50, SPRR1B, CHD2, C3, HDGFL2, SACK1D, RBM47, TSLIG3A, RRM1, CBFB, GTPBP4, RIOX2, MLLT6, ECHS1, TMED10, DNAJC11, ILF2, RPL34, ZNF592, RPS3A, PTGES3, H2BK1, HNF1B, CBX3, LAD1, USF1, LRRC1, S100A10, ZNF326, SRPRA, HNRNPA2B1, CPSF2, EMG1, PUM1, NUP214, S100A2, RBM12B, GNAS, CASP14, RBBP4, STAMBPL1, CAVIN1, UBAP2, CENPO, DDX18, CHD5, MACROH2A1, LARP1, RHOA, PMF1, MISP, H2BC12, SHROOM2, HNRNPDL, PPP1R10, KIF4A, DDX39B, TRMT112, XPC, RTN4R, SH3BGRL2, NOL10, UTP14A, PNO1, ACTBL2, IMP3, PPIL3, HNRNPA0, HJURP, RNF169, RAE1, SRSF11, LAMTOR3, CSNK2A3, KIF20B, SNRPG, LRRFIP2, EXOSC1, ATP1A1, ORC1, PPIL1, DDX24, CCDC71, SF3B2, SPC24, S100A11, SNRNP70, GTF3C1, SEPTIN9, NOP16, CLDN7, ATP5PO, CDCA7L, CCT4, FEN1, KNTC1, NDC80, CENPF, MCM7, MYO1D, CEBPD, RPL7, KIF22, VAPB, PHB1, RAD21, MAN2A1, UTP6, HMGXB4, MIDEAS, PCGF2, SNRPE, CDK1, PQBP1, SPRR3, CHAMP1, EIF4B, MAFK, SYF2, UNC45A, ITPR2, SOD2, SP3, CBX8, HNRNPD, HNRNPC, SF3A1, KAT7, NCR3LG1, CSTA, HDAC1, ARPC1A, AFG3L2, CYSRT1, PPIH, H1-0, DHX57, PABPN1, NOC4L, TASOR2, FAM111A, SF3A3, CSTF2, RPL26, NSA2, SACK1B, SAP18, IMPDH2, RPS19, GTF3C3, FOXRED1, BMS1, AP2A1, JUNB, GTF3C4, EML4, LSM8, C1QBP, SRP72, SOD1, DNTTIP1, TUBA1C, NUDT16L1, DDX3X, NDUFA7, PRDX6, C11orf52, PSMC3, DSC3, NDUFB3, API5, YARS1, RPS16, RBBP6, TWF2, ALKBH5, CCT2, RRP9, UQCRQ, EEF1B2, SLC25A5, LCN2, STRAP, RAB11FIP1, GZF1, AIFM1, DNTTIP2, TFAM, LGALS3BP, MACF1, ZC3HAV1, GOT1, SMARCC1, TUBB6, RUNX2, EIF3B, SRCAP, SRSF6, PARK7, POLR2D, SLC27A2, LAMTOR5, TCP1, CTNNA1, HNRNPUL2, XPO1, PWP1, ZNF384, SCAF4, RFC3, TMPO, GATAD1, SRPK1, EEF1A2, TOX4, SRP68, FLOT2, FKBP3, RBM39, DDX56, CCDC124, SNRPC, RBM7, MCM2, SSR1, PSMD3, EPHA2, NUP188, NAA40, PTDSS1, RRP7A, BANF1, BTF3, FN1, PGRMC1, MOGS, MCM3AP, RPL23, NUP205, LARP7, HSPA4, ACTR6, HNRNPA1, TOP2A, REXO4, EPRS1, SLC25A12, KPNB1, TAX1BP1, SLC25A4, EZR, ARPC5L, TRMT10C, SLC25A6, NCAPD3, DLD, PARP1, YWHAH, SND1, RBM25, WDR74, FIP1L1, SEC61A1, SUV39H1, C1orf174, NSMCE3, WDR82, CHCHD3, UHRF1, CCDC127, HOXB9, ASPM, KPNA6, PSPC1, ITPR3, CDYL, LBR, SP140L, SENP3, SLC12A2, DNASE1L1, ZNF518A, NDUFB9, CCNB2, WDR76, ZNF148, NIPBL, NHS, SRRM2, CENPB, PSIP1, DDX23, BCOR, RBM4, CTSD, SEPTIN10, INTS2, XRCC6, NSF, YWHAB, ORC4, RPL8, COIL, PNN, RNH1, KMT5B, NPM1, RPL4, YWHAE, LARS1, HMGA1, MRPL11, ARF4, YES1, HELLS, MARS1, APOBEC3C, MDH2, CGN, UFL1, SGO2, PWWP2A, CPSF1, KPNA2, RPL36AL, SH3BP4, MPHOSPH6, C5orf24, ZMYND11, NUMA1, PPL, CGGBP1, PPP1CB, HSPH1, RAC1, GNL3L, UTP20, RPL14, MAGOH, PSMD1, ALYREF, COX5A, NSL1, DRG1, NSD1, KIF23, TF, ACTA1, EIF4A3, PNKD, TRRAP, ARHGAP32, RPS28, GSTP1, PHIP, NOL6, JUP, TMED4, PKP3, PGAM1, DIMT1, DDX39A, BCLAF1, TUFM, GATA6, DDX5, SHROOM3, CDC42BPA, AKAP8, C3orf38, MBD2, ABCF2, POLR2C, RRAS, KIF2C, PRPF3, RBM14, EIF3I, NONO, DNAJC9, PSMA5, TST, DPY19L1, EIF3A, INTS4, LAMTOR1, C11orf98, PTRH2, CCDC59, CDC40, PPP2CA, NCOA5, TARDBP, G3BP1, ERLIN2, RNPS1, NUP58, HNRNPF, EZH2, GIGYF2, KGD4, PRKAR2A, SMARCE1, NCAPH, RPRD1A, HMGB2, SRSF9, ATP6V1C1, CLDND1, RBM17, RRS1, TEX10, SRRM1, RPS14, CARD19, CDCP1, H3-4, TBL3, LYAR, RSF1, FBXL6, NDUFA13, RBM4B, DNAJA2, EIF2B3, SMARCA5, TOMM70, SART1, MTREX, SNRPN, WDR1, HNRNPM, ZWILCH, CENPT, CENPI, PYM1, SUPT5H, STT3A, SSR3, TFAP2C, DDX51, PARN, PPP2R1A, NAP1L1, C1orf35, H1-10, ZNF292, RPSA, RPL15, SPRR2A, ATP6V1D, MAP7, CUL4A, HIP1, TXN, CCDC137, SFN, CSE1L, MACROH2A2, IGF2BP2, ERP44, FARSB, CDC50B, VAPA, FBXO28, PELP1, GNG5B, NUP153, MORF4L1, FXR2, GCN1, FBL, TUBB4A, LSR, DNAJB1, OIP5, RPLP1, HIP1R, DSG3, LRPPRC, AAAS, GALK1, KHSRP, NCBP2, KIFC1, ATP6V1A, RUVBL2, NOP58, CEBPB, KLK14, DAZAP1, AGR2, ERICH5, KNL1, HSP90AB1, RBMXL1, NOC3L, RPL6, SIN3A, LSM4, NUP160, SPRR1A, HEATR1, SMAD4, RPS10, PTBP1, CHD4, SNRNP200, TEAD4, DHCR7, MIS18BP1, H1-2, DDX47, POTEE, RTRAF, LYN, RPS25, YLPM1, SPRR2F, FARP1, TIMM23, PHRF1, RBM8A, PRDX2, NDUFB10, UTP4, USP3, MPG, LRIF1, STK35, MYO5B, SMARCD1, ADNP, URB1, RCL1, HNRNPH1, CCDC71L, MRPS11, KMT2A, TBP, PES1, MYH9, POLR2K, GNA11, NDUFS8, DOCK8, RPL19, COX7A2L, EDF1, LRWD1, SRFBP1, ARPC1B, RPL35, RPL23A, SLC25A10, TECR, SIPA1L3, GRHL2, SF3B5, PDS5A, CTNNB1, DSG2, DHX33, MPRIP, SLC2A1, TPM1, NCBP1, ZW10, RPS5, EIF5, NHP2, PRKRA, RPL13, CTTN, USP16, RPL7L1, NUP43, GNAQ, GORASP2, ANXA2, SUZ12, RBM3, ABT1, RPL27, XAB2, SRBD1, CDC5L, NUP37, PLEKHG3, DHX9, RBM27, PSMC5, NRF1, YBX3, NUP54, MLF2, MRE11, PRPF4, NR2F2, PTPN1, PURA, TIMM8B, MYH10, RIF1, UQCRC2, DEK, CCAR2, FAU, TCF20, FAM111B, SLC16A1, RPL35A, SMARCA2, CFL1, RUVBL1, SSB, NOP14, GSTK1, EIF3L, PPP2R5C, DIS3, RPS27A, FSAF1, ARGLU1, SRP14, RCN2, MORC3, HMGA2, MBOAT7, USP7, INTS3, PGAM5, TLN1, NFYA, PABPC4, CCT8, SSBP1, TMOD3, ILK, TRIP4, PPIA, CLIC3, GSTM3, SLC35B2, XRCC5, LSM7, KIF5B, TYMP, DNAJB6, STOM, NDUFS4, ELF1, CCT3, BACH1, SNRPD2, IDH2, CMSS1, SMR3B, RPL24, PCNT, RCC2, UIMC1, YWHAQ, SF3A2, KRT78, NT5E, NUCLEOLIN, SHMT2, LMNB2, TASOR, MTX1, POGZ, SPTY2D1, MTPAP, PLS1, METAP1, RAP1A, NDUFB8, RRP1B, ZNF428, SMC2, CSTF3, SRSF2, RPS3, MOV10, ERCC6L, NUP85, BUB3, LRRC47, HP1BP3, PPHLN1, SET, GBP6, NCLN, RPL31, NLE1, EIF2S3, VRK2, ERH, ZNF280D, LUC7L3, MT-CO2, RPS18, NUP50, YBX1, CENPH, RPL21, EMC7, ILF3, CLK3, HSD17B10, PWP2, YTHDF2, FLNA, CS, EIF2S1, SUPT16H, CHTOP, UPF1, PKP4, BAG2, DDB2, ULBP2, IPO7, AKAP17A, HNRNPH2, TWF1, WIZ, FLOT1, TEAD1, RPL12, PAK6, HSPB1, EDC4, AP2M1, PRMT1, RAD50, TIAL1, RIOX1, COMMD3-BMI1, MCRS1, EMSY, S100A14, RAB35, SHTN1, UTP18, RPS21, U2AF2, SMC4, EEF1G, MTA3, EPN2, XRN2, RPLP0, ZFP91, APEX1, MYL6, BMP2K, CIZ1, SPRR2G, CAP1, NFXL1, PRSS23, MCM6, STAU1, STAU2, PA2G4, LSM6, STAG2, WDR12, SGO1, TCERG1, KHDRBS1, GTF2H2, RFC5, HSD17B11, U2AF1, NUP62, TRIM25, RPS20, HACD3, ATP5F1A, INTS5, NSMCE4A, KTN1, STOML2, GAPDH, SF3B1, PHF14, FLNC, GTF2I, RARS1, GRWD1, RACK1, SNRPB2, PAF1, GATAD2B, MGST2, HNRNPL, DDX17, NUP88, PLRG1, EXOSC6, DIDO1, MRTO4, KDM2A, DLGAP5, NSD2, CUL4B, RPS6, CCT6A, RLF, SKP1, RPL22, MCM5, RPL32, PDAP1, ALDOA, H3-7, FASN, ENO1, HDGFL3, SMC3, SMARCA4, CEBPZ, S100A8, CENPP, HMGB1, AATF, RBMX, INTS14, SNRPA, PRRC2A, ALDH18A1, CNOT2, VIRMA, SMARCC2, FTSJ3, RBM28, HSD17B4, AUP1, RPL29, CCT7, MAK16, EXOSC5, CCDC12, HMGN4, NIP7, DCAF13, CLTC, CDSN, WDR33, NMNAT1, RPF2, CENPC, PGK1, RAB14, DNAJA3, TIMM50, STAG1, RRP1, TMPRSS11B, RPS15, BAZ1A, WBP11, EEF1E1, SERBP1, PSMA8, QARS1, SF3B4, RPL10, CENPE, TCF7L2, AK2, MAT2A, NCAPD2, RFC4, CCT5, UBQLN4, PI4KA, NGDN, EXOSC3, ZFR, FRG1, NFYB, CCDC86, UTP25, EEF1A1, TRA2B, KPNA1, TRIM41, KPNA4, DSTN, NOL7, JUND, KIAA2013, NOP56, ARHGAP11A, LLPH, APOOL, CDH1, RUNX1, YTHDC1, NCCRP1, STT3B, TRA2A, ATP6V1B2, ATAD2, FUBP3, CFL2, HDAC2, DDX50, WDR36, RPLP2, DAPK3, PPIB, CHRAC1, UBE2I, COX5B, EXOSC8, DDB1, BUB1B, PEBP1, NSUN2, MYADM, RPL13A, PPP1R12A, TUBB3, GLUL, DDX41, HDLBP, DNAJC8, TMEM11, CHAF1A, RAD23B, CENPL, RRP36, EEF2, CRNKL1, CSNK1A1, LDHB, PABPC1, IQGAP1, OGT, MTA2, RAB5A, LRRC59, HSPA1A, ATP2A2, THOC3, RPL3, AQR, H2AC21, AKAP9, ITGA6, GOT2, ACAD9, S100A9, PPP2R5A, POLR1C, CBX4, KPNA3, PDCD11, WDR55, EIF2A, TAF4, CSTB, NUP155, DHX8, DHX36, MKI67, CASK, RPL5, FXR1, EIF6, LONP1, RBBP5, HOXA13, CBX5, DDX52, PINX1, HSP90B1, RPL38, CCDC47, LMNB1, CDCA8, STIP1, GAR1, RDX, CORO1B, FCF1, HSPA8, CAPZA2, VCP, ARPC3, HSPD1, EED, BSG, MDN1, POP1, LAS1L, POLDIP3, H2AX, NIFK, DPY30, LSM12, AIMP1, BOP1, SAMD1, CBX1, PRP4K, DSN1, RPRD1B, TOMM22, EXOSC2, DDX27, HNRNPK, PRKDC, SIRT6, MT-ND4, MPHOSPH8, PRR11, RPS15A, NARS1, GNA13, EIF5A, RPL17-C18orf32, MGMT, MAFG, OAT, CORO1A, ARF1, DMAP1, CDH3, SPECC1L, CENPN, SNW1, TIMM13, NDUFA6, H1-5, RBM5, POLR2B, EIF3F, SURF6, BEND3, TPI1, RPS19BP1, DNAJB11, FUS, RNF6, GSDMA, RPL28, APOD, NSMCE1, POLR2H, NACA, RPL7A, PITX2, MIS18A, PCF11, RPL18, TAF10, MDH1, SAFB2, SUV39H2, RFC2, LAMTOR2, ISG20L2, KPRP, TOR1AIP1, HSPA1L, TAF15, PLK1, MATR3, BRI3BP, DYNC1H1, SMU1, HNRNPU, SPIN1, ACTN4, ATP6V0D1, MYO1C, EIF4A2, NEDD8, BUB1, BYSL, CRCT1, EIF3D, IMMT, NBN, DARS1, PIMREG, TIMM8A, DDX21, SRSF4, MECP2, ARID1A, SATB2, SQSTM1, RBM19, MAD1L1, DDX6, CAPRIN1, INTS6, RPS17, CDKN2AIP, CAV1, CSTF2T, EVPL, PREB, HNRNPA3, OGDH, YWHAG, NUP210, RSL24D1, GART, RPS26, RRP12, DNAJC25-GNG10, SMC1A, AHSG, ATP6V1H, CENPQ, SMARCD2, EBNA1BP2, MCM4, RNF2, NSMCE2, HIRA, AHNAK, ATAD3A, ABCF1, RPS2, P4HB, EIF3CL, TTLL3, CTCF, RAB11B, ESF1, ZNF281, ARPC2, NUFIP2, RPL27A, CBX6, HSDL2, LIMA1, AKAP1, NUP133, DDX10, SLC25A1, EMD, NUDT21, DKC1, SYMPK, WDR75, SUB1, H2BC11, PRPF31, TBL2, HMG20A, EIF3G, RTCB, RCOR1, CDK5RAP2, PDIA3, TRIP12, THOC6, DDX46, POLR1A, SMNDC1, AKAP8L, SRSF3, ZCCHC9, UTP23, SRP9, CALR, DDX42, SYNCRIP, PRNP, ZMYM3, EXOSC7, MTF2, MTHFD1, NOP53, TUBG1, TRIM56, EEPD1, KAT6A, EIF5B, RPS13, SDAD1, UTP11, NOC2L, DECR1, COX7C, TAGLN2, SPC25, RBM34, ATAD3B, PCBP1, CHD1, PLCB3, SRSF7, DDX1, CSTF1, MYL12B, DSP, CYC1, SFPQ, WDR3, LUZP1, MPHOSPH10, CAPZA1, CAAP1, COXFA4, GSN, HMGN1, PRDM2, GIPC1, RPS8, CBX2, U2SURP, SPEN, TMEM43, EIF4G2, DNMT3A, NDUFS5, NKRF, PRPF19, MBD3, SUPT6H, ALDH3A1, CETN2, PPP2R5E, PRPF8, TOP1, LEMD3, HNRNPH3, ZNF280C, RING1, TIA1, ATP5F1B, EMC1, NDUFS3, NOL9, EFTUD2, GPC1, ZC3H4, SACK1H, RSL1D1, MYO6, CCNB1, RALA, EPB41L1, CTDSPL2, PRPF38A, UTP3, HMGN3, GOLGA2, ZC3H15, ZNF638, CHAF1B, S100A16, YTHDF3, CHERP, IK, SNIP1, NUP93, BRPF1, CRABP2, HASPIN, AGPAT5, CELF1, RBMX2, BRIX1, SPTBN1, SLC25A11, SNRNP40, BTAF1, TSR1, FOXA1, URB2, UTP15, KRR1, VDAC3, RAI1, INCENP, SERPINB1, RPL18A, RHOF, H1-4, DHFR, ZWINT, BCAS2, SF3B3, BRD8, STRBP, NUF2, NUP98, UHRF2, ATP13A1, TFE3, POM121, HOXA11, KIF20A, FARSA, MTX2, HSPA9, WDR43, PPP2R5D, NOL12, SRSF5, GNAI3, DDOST, GPD2, VIM, SPRR2D, UACA, BAZ1B, CSNK1G1, SNRPA1, SRSF8, TFRC, PLD2, RPN1, TPR, TMED9, RRP8, DSC2, USP39, SUCLG1, HSPE1, PPAN-P2RY11, RPP25L, ZC3H11A, CWC15, SGPL1, KDM5A, EIF2B4, CAPZB, DNAJA1, GPRC5A, DHX15, CCAR1, BRCA1, YME1L1, RECQL, MUC13, RPRD2, RFC1, TPX2, RPF1, NAT10, UQCRB, RBM15, EIF3H, GDPD3, RCC1, GNL3, GNB1, RPS27, POLR2A, CRYAB, PPM1D, STUB1, NOL8, SON, EIF2S2, KPLCE, YWHAZ, LAMB1, RAVER1, THRAP3, RRBP1, ANXA5, DDX3Y, HMGN2, NOS1AP, GNG12, INTS7, WDR18, ITPRID2

Column: joces-139-264838-TableS3.xlsx-Normalized_to_H2B-Unnamed_3
Genes (1838): YBX1, NDC1, RPL11, SLC3A2, SUGP2, S100A14, SLC25A1, RPS19BP1, IGF2BP2, H2AX, TIMM8A, NSD1, HSPD1, ARID1A, ITPR3, RBM39, MAX, TMEM214, SIRT6, PCF11, COX7A2L, TUBB6, RBM47, KIF23, RPL19, RRP1B, GTF3C5, MBD1, INTS13, C1QBP, ILK, PRPF4, TMCO1, GATAD2A, NDUFS5, LGALS7, CETN2, LEMD2, CAPG, SLC25A6, CAV1, PPP1CB, TPR, AHSG, POLR1A, COIL, SSR3, EFR3A, IMP3, CDX2, PBRM1, RTN4R, SRP68, MYOF, AAAS, PHF3, RGPD1, DDX3X, SGO2, LBR, KDM1B, HIP1R, FMR1, ZWILCH, HSP90B1, CHAF1A, PRP4K, GATA6, MAN2A1, HIRA, CHRAC1, PNO1, DIS3, PKP2, PDS5A, LMNB1, VDAC3, DNAJC13, SPEN, H2AZ1, CENPE, SPRR2D, SRPRA, RBM28, LAD1, H3-4, GTF2I, H2BK1, FUBP1, HSP90AA1, FLNC, HSPA1B, TM9SF3, LRIF1, DIDO1, PRKRA, CPSF4, METAP1, PKM, IDH2, DPY19L1, BRI3BP, EPRS1, INTS14, ERICH5, RPL12, RLF, IMP4, SF3A3, KPNA6, HMGB1, NOP2, ARF4, TF, DYNLL2, TIA1, RBBP4, FARSA, RPS6, SP3, RAB14, RHOA, TFAM, NSD3, ECHS1, CCDC12, SF3A2, TASOR, ABCD3, DNAJC25-GNG10, EIF3B, RPL34, MYADM, GLE1, PYM1, FLOT2, PFN1, LGALS8, FLOT1, STAU1, CELF1, AP2A1, CEBPB, NFYA, EMC1, PHGDH, NUP93, NME1-NME2, DSG3, NUP42, PDCD11, SAMM50, TSLIG3A, MDC1, KIF4A, PSMD14, STOML2, SURF6, GNL3L, APOD, SPC25, BCORL1, SUN2, PARP1, MT-ND4, HDAC2, CCDC71L, EXOSC2, EIF3H, SCAF11, TXLNA, WDR46, TMED10, OAT, FN1, USP10, SRCAP, NUP98, TJP1, EMG1, BEND3, NUP62, MTA3, PIAS1, MLF2, CUL4A, SRSF11, DOCK8, TEAD4, EPHA2, LAMTOR1, SHROOM2, GAR1, PARK7, RRP12, RPL28, GDPD3, PNKD, NUP107, SMC4, ATP6V1A, PAF1, SRSF2, UTP4, HDLBP, CLIC3, CIRBP, CYC1, AKAP17A, PMF1, THOC1, NOL9, CDCA5, CBLL1, CDCP1, DIMT1, NUP37, HBA1, TOP2B, INTS7, SMARCE1, VIRMA, PSMA5, RECQL, PRRC2C, RCOR1, HSPH1, PGAM1, KAT7, STAU2, PPP1R10, BOP1, LSM4, RPS12, UBP1, ATAD5, FARP2, WDR12, RBM34, PHF14, GSTP1, ZNF598, GIPC1, DCAF13, CCDC86, VRK1, DDX3Y, KHDRBS1, DAD1, EIF3L, NBN, NUMA1, POLR1G, UTP14A, ELF1, EXOSC3, GNB2, APOOL, MCM2, RCC1, LSM2, RPS14, TIMM23, RIF1, HNRNPD, HNRNPDL, NOL10, SACK1B, SF3B6, ADNP, HDGFL2, RMDN3, RPS8, TUFM, HNRNPK, ZMYM3, RPL23, RPL14, DAZAP1, ZNF593, SFN, CNOT2, NOS1AP, DNAJC8, ZMYND11, ARPC4, ZNF281, EEPD1, HSPA4, SLC25A11, ANXA5, PLCB3, RCN2, PRDX6, EIF3CL, RPL10A, DDX10, FAM111B, ATP2A2, FASN, SNRPG, RPS27L, SMARCB1, SLC25A3, C3, SPDL1, SMARCA5, PTDSS1, CDYL, SNRPD3, HNRNPLL, GSDMA, DHX9, PTGES3, NUP85, RBM8A, POM121, MIS18A, EEF2, SPECC1L, AMOTL2, POR, SEPTIN10, AIFM1, DDX51, PDAP1, SNU13, MOGS, LCOR, RPL7A, ORC2, SMAD4, RBM42, SRPK2, SCRIB, RPS5, CAMK2D, DNAJC9, KARS1, TAGLN2, CBX5, CWC15, SIPA1L3, EDC4, CDC5L, UQCRC2, RPL3, TTF1, BAZ2B, CCT3, SPTY2D1, NCAPD3, HNRNPM, PPIL3, RPF1, PKP4, SMC1A, RBM10, NSMCE2, MGMT, GTF3C4, THOC2, KNOP1, RPL22, CDCA7, DDB2, SHROOM3, SON, RNF6, UTP23, MDH1, ALKBH5, PRPF6, NOC4L, HNRNPH1, NCBP2, PTBP3, MBOAT7, SIN3A, H2BC12, CSTF3, PRDX2, CUL3, TOMM5, NOP14, DNTTIP2, SRRM2, PCNA, POM121C, PREB, CDKN2AIP, CBX8, UHRF2, RPL21, NIP7, HOXB9, DHX8, CTNNA1, NKTR, PURA, PUM1, UTP6, AKAP8L, NUP50, SAFB2, NOP58, NDUFA6, STIP1, VAPA, RPL29, SAMD1, CEBPD, RRP8, TECR, ZNF638, RPL30, NSMCE1, TBL2, PDCD6IP, GOT1, EED, GLIPR2, EPB41L5, DPY30, SP110, DSN1, RNF2, ALDH3A1, EIF3I, DMAP1, PPP1CC, BAZ1A, RPS3A, RUVBL2, MEAF6, CDCA8, LAS1L, VRK2, ACTBL2, MYO1D, RPL27, LOC102724159, RBMX2, CHCHD3, RCL1, ARF1, DSG2, RSL24D1, FAU, MGST2, SUB1, PLRG1, POLR2C, KNTC1, EBNA1BP2, NOP10, SUZ12, AK2, LAMB1, RPL36, DSP, TCP1, GOT2, DCTN2, RCC2, PRPF40A, YWHAH, SUV39H2, SLC12A2, PPP2CB, ISY1, PALS1, LARS1, DAXX, SRSF6, CTDSPL2, AHCY, NUP214, POLR1C, CENPI, MTHFD1, RBMXL1, ANXA9, KGD4, NDUFB10, SRSF10, ATP6V1B2, RPL35A, ZMYND8, TCF7L2, CCT8, RAC1, ADH7, DNAJB11, PSPC1, CTBP2, SUCLG1, HSD17B4, CPSF2, CDH3, EIF4E, MAK16, AP2A2, RANGAP1, BRCC3, WDR36, RPP30, LIG3, CSTF2, VCP, SF1, CNBP, RNH1, TOR1AIP1, POLR2A, DDX47, SRSF7, SMC3, RPS2, SEC61A1, TIMM13, NUP210, RRP7A, GATAD1, NCOA5, URB1, SLC25A13, MTREX, FARP1, RPLP2, MTX1, ARPC5L, NUSAP1, POLR2H, ITPRID2, SYMPK, RTCB, RPL5, EIF4G2, MYL12A, FXR1, ARHGAP32, BMP2K, ASPH, PABPN1, BRD8, PDIA3, STK35, RPS16, EEF1D, POU5F1, ACAD9, NUFIP2, CENPQ, HNRNPAB, GATAD2B, UNC45A, DHX57, NLE1, SMC2, CSNK1D, CTDSP1, PLS1, ELOB, H1-5, YTHDC1, PHRF1, SPOUT1, RBBP7, NOP53, NUCLEOLIN, CSTF1, NUP88, GORASP2, ITGA6, GSN, CHAMP1, TRA2B, PATJ, DAPK3, P4HB, HSPB1, TRIM25, EIF4A3, RPL36AL, KLK14, IK, CCAR2, EIF3G, PPP1CA, UPF1, NHS, CHCHD2, TSR1, H2BC11, KDM2A, SNIP1, HSDL2, RAB11FIP1, SNRPA, EHMT1, LRRC1, RPRD2, TMOD3, NARS1, EPN2, EP400, NSF, NOL12, HNRNPA0, ZNF592, S100A9, RUVBL1, NR2F2, DHX33, RFC3, PIMREG, EEF1G, SYNCRIP, KPNA2, SRRT, MACROH2A2, LSM7, SOD2, ELOC, DYNLL1, NDC80, ENO1, BRD1, RRAS, RAI1, SRPRB, FTSJ3, DPF2, MTX2, SREK1, YWHAB, BACC1, XPC, GALK1, BRWD1, LSR, S100A11, PRPF3, WDR43, BRIX1, RPL15, RPRD1A, RPP25L, SUPT6H, CLTC, CSNK1G1, SF3B2, PGRMC1, RAVER1, ERBIN, CHTOP, SLC25A4, CTSD, EZH2, DNAJB1, ALDOA, ABT1, CENPL, ASCC3, STAG1, POLR2G, EIF5A, SRP9, BMS1, ZNF428, PHB2, ALDH3A2, RRP36, MYO1B, LSM8, CARD19, LRRFIP2, RBM14, CYFIP1, NAT10, CHD1, GANAB, RPL7L1, CCDC47, TFRC, ALYREF, MYO19, RPS20, PHIP, SCML2, WDR55, COPA, EPPK1, MACF1, DSC3, CHD5, TWF1, MT-CO2, TPM1, HMG20A, UIMC1, ATP2C1, ZBTB7A, LSM3, YARS1, GTF3C2, NAP1L4, SRP14, S100A16, RBMS1, MAFK, PITX2, NUP155, GTPBP4, SMC6, ALDH18A1, IPO7, YWHAZ, SDAD1, TOMM22, NCAPG2, ZFP62, SIPA1L1, RPS26, UTP11, PABPC4, TAF15, ABCF1, NAA40, GNL2, STRAP, ELAVL1, DNAJB6, IMPDH2, KTN1, LLPH, LGALS3, HNRNPA2B1, LLGL2, EEF1B2, HELLS, CSTA, ARGLU1, BAZ1B, NSMCE4A, CAAP1, CDC6, SSBP1, PLD2, U2SURP, MACROH2A1, KIF20B, ATP13A1, CENPN, EDF1, RRP9, SNRNP70, RAN, POP1, PDS5B, FKBP8, PTBP1, RPS24, MTHFD1L, LYN, BRPF1, ZNF148, SPRR3, UBTF, ZW10, PNN, SMTN, CAPZB, DBI, ILF3, ABLIM1, GTF2H2, AFDN, PAK1IP1, HSD17B10, LEMD3, ZMYM4, PPP2R5E, INTS1, REXO4, DDOST, SF3B3, NUDT16L1, SPECC1, DDX1, CALM2, SPCS3, PICALM, PNKP, KRT78, ATP5PO, MLLT6, DDX56, MKI67, RPLP0, TLN1, CENPK, RSL1D1, AKAP8, BAG2, FAM111A, CLK1, S100A7, CHD2, PAXBP1, ATP6V0D1, LCN2, TRIM56, MYH9, SMARCD2, H1-2, TRRAP, INTS5, RANBP2, CSNK1G3, SFXN3, MDN1, RUNX1, LIMS1, HNRNPA3, ACTG1, CYSRT1, SH3BP4, WDR33, NDUFB3, PWWP2A, LRRC59, HSPA1L, SLTM, H2AC4, CSNK1A1, RDX, STRBP, BTF3, PCM1, YWHAG, CDK13, DDX24, POLR2E, SRPK1, RNF170, SNRPE, BAZ2A, SMARCA2, ULBP2, PES1, EEF1E1, RFC2, PROCR, HNRNPL, CEBPZ, G3BP1, RPS18, SSR4, CBX1, MATR3, KRR1, CBX4, LIMA1, MTA1, POGZ, RGPD5, DNMT3A, ADAR, NCBP1, SAP18, CENPP, STUB1, CRNKL1, TASOR2, CAP1, GRWD1, RPL9, MRPL11, CAVIN1, RIOX2, AHCTF1, ZC3H14, TRIM29, CAD, SNRNP200, KAT6A, DDX21, UTP3, MIS12, LUZP1, SOD1, SUMO2, TRIM41, DKC1, CPSF6, TAF6, DDX39A, DDX27, SP140L, POLR1B, TARDBP, CENPU, SCAF4, RAB35, SLC25A5, RBM4B, SYF2, CGN, GPRC5A, CHD4, MECP2, TOE1, KIAA2013, ZNF384, BYSL, ZFR, SCEL, HOXA11, GPC1, CACYBP, SVIL, EXOSC8, JUNB, CNOT3, POLR2K, SLC25A10, SNRPN, CLK3, TAX1BP1, NDUFA12, LRPPRC, CDK5RAP2, TPRN, TMPO, SF3B4, SARNP, HMGN3, NFYB, CHAF1B, KPLCE, EXOSC6, STAMBPL1, TIMM8B, TRMT112, MAFF, CDC42BPA, TEAD1, DLD, RPS17, HSD17B11, GART, PEBP1, SYNE2, BSG, YBX3, SERPINB1, USP36, EIF3A, CCDC137, POLR2B, SPC24, CDC40, FOXA1, SNAP23, SUMO1, TP53BP1, CTNNB1, CRABP2, SPATS2L, NUP58, EZR, GNB1, TUBA4A, CS, SF3B5, MPRIP, SPRR1B, BOD1L1, INTS3, ATAD3A, MCM5, HSPA8, NUP43, NCAPH2, CENPF, ATP6V0A1, TUBB2A, DNAJC11, LONP1, PRMT1, KIDINS220, PINX1, ILF2, MTPAP, CTNND1, EIF2S1, NFXL1, RAB5A, MAD1L1, STAT1, ZNF280D, DLG1, AUP1, NCR3LG1, NCCRP1, SGPL1, KRI1, RPLP1, RBM27, RING1, SENP1, DDX6, WDR74, DNAJA2, USP39, PAK6, ZNF207, NSUN2, SNRPA1, HMGB2, NONO, RPL7, NOL6, RPSA, RBM17, PSMC5, IPO5, SEH1L, JUP, CSTB, EIF3F, RSPRY1, ESF1, RPL26, VAPB, PDZD11, NCAPD2, SNRNP40, NSL1, PA2G4, VDAC2, PSMD1, GNA13, DNASE1L1, PRKAR2A, SDC1, PSIP1, CASP14, RPL18A, YLPM1, SSR1, STT3B, H1-0, ACTA1, TRIM33, RBFOX2, LAMTOR5, HIP1, API5, FAM120A, ATP6V1H, SACK1H, MYBBP1A, PELP1, ZNF800, LGALS3BP, GNAI3, LYAR, MCM3AP, LARP1, CPSF1, SMC5, TUBB3, SENP7, SMARCD1, NOM1, NSA2, PCID2, ACIN1, RPL39, SNRPC, NOP9, PPAN-P2RY11, RBM7, MYL12B, XAB2, POTEE, TCOF1, BUD31, SMPDL3B, LAMTOR2, PCBP1, GCN1, H3C14, RPS11, ACTN4, HMGN4, PRDM2, YES1, S100A8, RBM12B, RBM5, ACBD5, EIF4A2, TFAP2C, RBM3, ARHGAP11A, PPIA, HNRNPR, WBP11, DNTTIP1, NUDT21, THRAP3, MTF2, CBX6, PSMC3, YWHAE, HDGFL3, MYO1C, UTP18, GPATCH4, DUSP11, POF1B, XPO1, CHERP, HNRNPH3, ATP1A1, EIF3D, PKP3, XRCC6, ZWINT, RPS27, ABCF2, WDR89, WDR18, RBM15, MTCH2, TBL1XR1, S100A10, SDCBP, COX5B, MUC13, USP3, DDX52, SCAF1, FUBP3, TXN, XRN2, HNRNPH2, SNRPD1, HJURP, HMGXB4, FUS, H2AC21, BUB1B, OGDH, MAT2A, NOLC1, EXOSC9, KIF2C, HDAC1, UFL1, ZNF644, LDHA, RPL24, CENPB, DHFR, SMR3B, INCENP, SUPT16H, SNRPD2, ERH, DLGAP5, ERLIN1, CAPZA2, PHF2, GOLGA2, CADM1, AHNAK, SRSF5, NHP2, PPP2R1B, BUB3, SLC16A1, ZC3H15, MCM3, NMNAT1, MPHOSPH10, WDR5, APEX1, HEATR1, PQBP1, HMGA1, PRPF31, RBBP6, EXOSC5, DDX17, CCDC124, LRWD1, SMARCC1, AATF, CCT5, RPRD1B, EMC7, STT3A, WIZ, FKBP3, PRKDC, LARP4B, NDUFA7, MBNL1, RPS15, EEF1A2, SRSF4, PHF20L1, ACTR6, TUBG1, HACD3, PCGF2, CCT7, FBL, MTA2, NCAPH, EIF4A1, CSNK2A3, GNL3, CDH1, CCDC127, IGF2BP3, TWF2, PRPF19, TBL3, VARS1, WDR3, RRP1, TTF2, PPP2CA, TMEM237, MYO18A, VPS72, MYL6, P2RX4, OGT, DYNC1H1, CAPZA1, CENPH, TRIP4, DDB1, MISP, PRR11, ANXA2, PSMA8, SMU1, RSF1, UTP15, FBXO28, SYNJ2BP-COX16, GRSF1, WDR75, CGGBP1, PWP1, TIMM50, ERCC6L, TRA2A, DNAJA1, CENPS-CORT, SATB2, TRIM28, MAP7, GPD2, HMGB3, CBX3, THOC3, SRBD1, PHB1, MYH10, PPL, DDX41, U2AF1, DDX23, DDX42, C1orf35, RAB11B, TMED9, PARN, MDH2, PGK1, RAB11FIP2, ORC4, HUWE1, CREB1, GLG1, EIF2B4, KANSL3, HNRNPC, NVL, NOC2L, HSPE1, FLNB, INTS9, RBM22, CDC50B, POLDIP3, PHF5A, TPX2, RBM4, SEC16A, RPS25, TAF4, MTHFD2, FIP1L1, MCRS1, NUP133, ATRX, GZF1, DARS1, RHOF, PPIL1, SPTBN1, LOC107985567, DSC2, MBD3, H3-3B, NME1, DCTN4, GTF3C3, CYB5R3, H4C15, RNF169, CBFB, NDUFB8, UQCRQ, POTEF, SFPQ, AKAP9, TRMT10C, SMARCA4, CCDC59, MCTS1, PCNT, AGR2, MYO5B, TMEM11, ORC3, RRBP1, ZNHIT1, RPL37A, FLNA, SHMT2, KIF5B, SF3A1, PPP2R5D, DDX50, EIF2S2, CORO1A, MEN1, PPHLN1, SPRR2A, PPP2R5A, PRRC2A, EML4, BUB1, ZC3HAV1, SLC27A2, CENPC, TOP2A, GSTK1, COMMD3-BMI1, MTDH, PLEKHG3, TOX4, ERP44, PRNP, LARP4, RAD21, H1-10, BACH1, SMNDC1, TRIP12, PRSS23, MBD2, EVPL, GBP6, COX7C, KPNA1, CTNNA3, DRG1, H2AC18, RPL13A, RALA, GNG12, RAI14, FBXL6, LRRC47, OIP5, CTTN, KPNB1, KIF18B, MPHOSPH6, FCF1, BCAS2, FLII, MORF4L1, RPN2, HNRNPUL1, TCF20, RAP1A, RPL18, PTRH2, THOC6, NEDD8, CRYBG1, CENPO, ACTR1A, ZNF326, UBQLN4, INTS4, TUBA1C, TPI1, BCLAF1, HNF1B, PSMD3, PLK1, MIDEAS, SRSF1, TIAL1, RIOX1, RRM1, AIMP1, MCM7, HSP90AB1, CCAR1, NDUFS8, NCBP3, TST, CIZ1, RPS7, PPP1R12A, SPIN2B, FXR2, ITPR2, RPS15A, ASCC2, ASPM, NAP1L1, NDUFS7, NUP54, CRYAB, GTF3C1, CFL1, CFL2, PRPF8, ATAD2, MYO6, RPL23A, EIF6, NKRF, BPTF, TUBB, CDC42, CORO1B, RRP15, DDX31, CD177, DHCR7, ZC3H11A, RPS23, ARPC3, U2AF2, LMNB2, WDR76, SUPT5H, GLUL, NIFK, KNL1, HMGN1, TCERG1, RRS1, EPN1, WDR82, PUF60, EIF5, SPRR2G, CDK5RAP3, SGO1, CPSF3, XRCC5, MAFG, CSNK1G2, NDUFS1, DDX46, CAPRIN1, ARPC1A, UBAP2, RPL38, GNG5B, NT5E, TMED4, APOBEC3C, SSB, DHX30, BANF1, AKAP1, MPG, GIGYF2, NXF1, GNAS, HNRNPF, SPRR2F, CDCA7L, CCNB1, IQGAP1, RPS27A, TMEM43, RUNX2, PWP2, ERI1, STOM, AURKB, SNRPB2, RPS3, LSM12, ATXN2L, ARPC2, PDIA6, RNPS1, CCT6A, CHCHD6, CSTF2T, PPP2R5C, INTS6, DSTN, COX5A, NOP56, PRC1, ZCCHC9, MPHOSPH8, SRSF3, CSE1L, SHTN1, S100A2, SNW1, KDM5A, RPN1, ANLN, ISG20L2, CENPT, PIP, ZMYM2, LAMTOR3, DCTN1, NGDN, NOL7, AP2M1, SPRR1A, KDM1A, H3-7, SMPD4, UBE2I, CANX, RPL10, COXFA4, ATAD3B, KPNA3, CDC20, BRCA1, RBBP5, PRDX1, NCAPG, EMD, RPS9, HNRNPU, HNRNPA1, NSMCE3, RPL6, LARP7, SLC35B2, NDUFS4, RBM25, KMT2A, USF1, ADD1, SMARCC2, LRCH1, DDX54, ZNF518A, TYMP, UBAP2L, IMMT, HP1BP3, HOXA13, ERLIN2, BTAF1, AFG3L2, RPL32, HNRNPUL2, TMED7-TICAM2, CCT2, HMGN2, EPS8, PTPN1, RPF2, APOO, CCNB2, RAB10, DDX18, NOC3L, MRFAP1, ZCCHC8, NUP205, PPP1R9A, RPS10, ARPC1B, KHSRP, YTHDF2, AURKA, NUF2, CDSN, UACA, KIF22, LMO7, MOV10, SEC13, PGAM5, EPB41L1, SSRP1, SET, DHX37, MIS18BP1, USP16, RFC5, CDCA2, SF3B1, DDX5, LDHB, CDK1, MRPS11, YWHAQ, ZNF687, INTS2, RPL4, RAE1, UHRF1, LUC7L3, LMNA, ZNF280C, SND1, FRG1, EMSY, H1-4, SRFBP1, ZC3H4, NPM1, TEX10, SERBP1, MCM6, RBMS2, EEF1A1, RACK1, SQSTM1, RBMX, POLR2I, NDUFB9, PPM1D, NUP188, KIFC1, USP7, FEN1, SKP1, KIF20A, FOXRED1, SPIN1, EMC2, EIF2A, TUBB4A, NUP160, RBM19, EIF4G1, PRPF38A, CCDC71, SRSF9, NOP16, NUP35, CLDND1, DDX39B, RPL13, KMT5A, KMT5B, NOL8, RAB7A, SH3BGRL2, CRCT1, MORC3, SERPINB12, ATP6V1C1, UTP20, SRSF8, PABPC1, MAP4, ORC1, HCFC1, RFC4, TMPRSS11B, NUP153, NCLN, CHD7, EIF1AX, TUBB4B, UTP25, DECR1, CTCF, GNA11, STAG2, POLR2D, URB2, EWSR1, EHMT2, ITGB3BP, PPP2R1A, DHX36, PPIB, MRE11, EHF, RPS13, GRHL2, RRAS2, DHX15, RPL8, ATP6V1D, CUL4B, NDUFA13, EIF2S3, TAF10, CLDN7, SUV39H1, CCT4, POLR2J, SNRPF, HSPA9, RPL35, HMGA2, RPS21, EFTUD2, PCBP2, ASH2L, CALR, CORO1C, FARSB, SART1, BAIAP2, NDUFS3, DNAJA3, YME1L1, OSBPL8, ZFP91, AGO2, PPIH, H3C10, CPSF7, TBP, DCD, EIF2B3, AP2B1, IARS1, TFE3, MAGOH, MRTO4, EIF5B, DNMT1, SAFB, SRRM1, GAPDH, AGPAT5, NIPBL, ZNF292, HK1, CMSS1, SLC25A12, NACA, MCM4, RPS28, TPM3, PHF19, SLC2A1, EXOSC1, NRF1, GSTM3, SP100, PLEC, RFC1, SMCHD1, BCOR, KPNA4, EIF4B, SRP72, VIM, TOMM70, GNAQ, TOP1, WDR1, RAD50, MSI2, ATP5F1A, PHC3, UQCRB, DEK, LSM6, RAD23B, SENP3, MYH14, RARS1, SACK1D, G3BP2, YTHDF3, RBPJ, DYNLRB1, ATP5F1B, RPS19, PI4KA, SEPTIN9, EXOSC7, EXOSC10, CASK, CBX2, RPS4X, JADE2, FAT1, NSD2, ACTN1, RPL31, KPRP, HASPIN, AQR, JUND, SPTAN1, RPL27A
